Paper: PMC10241554
Gene lists read by software from the paper's tables and supplementary files (Rummagene). Names were converted to human gene symbols, whatever the organism studied; row order is not kept.

Column: 12913_2023_Article_9495.pdf-2-Code; 12913_2023_Article_9495.nxml--Code
Caption: Table **2**  Slack in the physical spacesSP1SP2SP3SP4SP5SP6SP7SP8SP9
Genes (9): SP1, SP4, SP9, SP3, SP5, SP2, SP8, SP7, SP6
